Paper: PMC11298752
Source: Rummagene, which extracts columns of genes from supplementary tables. Genes are given as human symbols even where the study used another organism, and not in the table's order.

Column: bmjresp-11-1-s003.pdf-0-ATP6V1B2
Genes (49): MERTK, ENC1, KLF1, LIPG, XK, IER3, ZFAND6, ATP7A, CD55, PROK2, PAFAH1B3, RCL1, HMGN5, NAP1L1, CCNA2, PDLIM4, ABHD5, CYP27A1, USP14, DHCR24, BCAS2, SLC35A1, MARCKS, CEP19, RNASE2, IL4I1, FCRLA, PMP22, TIRAP, ATP6V0A1, ACADM, CPEB4, NDEL1, FMO2, RAD52, LGALS2, OSGEP, POLR1E, PLXDC2, CFDP1, OGN, ENO3, CLEC6A, IL1RAP, PTPRE, PRLR, LGALS1, CLN3, C3AR1

Column: bmjresp-11-1-s003.pdf-0-ENSG00000147416
Genes (49): PDLIM4, HMGN5, CD55, CFDP1, OSGEP, MERTK, POLR1E, VN1R5, RAD52, USP14, RNASE2, NDEL1, CLEC6A, C3AR1, PROK2, NAP1L1, SLC35A1, CLN3, ACADM, PAFAH1B3, PRLR, LGALS1, ATP6V0A1, CYP27A1, ATP7A, RCL1, CCNA2, IL4I1, LGALS2, PTPRE, ZFAND6, ABHD5, TIRAP, FCRLA, PMP22, LIPG, FMO2, IL1RAP, CEP19, ENC1, CPEB4, ENO3, PLXDC2, IER3, OGN, BCAS2, KLF1, MARCKS, DHCR24

Column: bmjresp-11-1-s003.pdf-1-TMOD3; bmjresp-11-1-s003.pdf-1-ENSG00000138594
Genes (50): ZC3H12A, MAX, GIMAP7, FARSB, MIX23, CSRP1, MSL2, NISCH, TRAT1, PYCR1, FDPS, DDC, MYLK, PSMF1, CLK4, EFEMP1, LCN2, SGMS1, EPS8L1, SERPINA3, TMED7, SLC2A1, RBM25, TMCC2, RPS9, SLFN12, SNRNP25, ATF5, KDM5D, MSL1, ARL4A, BRK1, HIP1, SFI1, IFT22, ITGB1, SAR1A, CSDE1, OAS2, AZI2, SLAMF6, CD72, NOCT, ALAD, DNAJC9, TACC2, ARHGAP24, TMEM268, GIMAP6, TNFRSF13B

Column: bmjresp-11-1-s003.pdf-2-FERMT3; bmjresp-11-1-s003.pdf-2-ENSG00000149781
Genes (41): RNF20, TMED10, SNX6, PER1, KCNN4, CD244, HNRNPU, TGFBI, MARCO, ENPP4, PHGDH, CCL24, ZNF775, SDC4, SPRED2, RSRC2, PHF12, GBP2, SERPINB7, SLC40A1, CPD, TAP2, PLAC9, OR11H4, CUL4A, DNAJC7, SOWAHA, CSF2RB, ARPC5L, RHOB, TMT1A, IRAK4, STX1A, NUCKS1, SOCS3, M1AP, PRF1, S100G, ANKRD33B, ATP11A, DNMT1
